Paper: PMC7285394
Source: Rummagene, which extracts columns of genes from supplementary tables. Genes are given as human symbols even where the study used another organism, and not in the table's order.

Column: IJG2020-1097602.nxml--Gene_symbol
Caption: and feasible model with the minimum degree of freedom. The result is shown in **Table 2**  The best prognosis-related model results selected by “Rbsurv” package in R0TACR2FAM72DPLEK2FA2HARHGAP33TRIM74TRIM73SCNN1DKRTAP5-1CCDC180MXD3GPC2SSPOCPLX1AL157935.2SOX8FGF17SPRED3SEC61A2
Genes (18): AMZ1, ARHGAP33, ASIC4, C20orf203, CCDC180, CPNE9, DPP4, FA2H, KMT5C, MXD3, PLEK2, RSPH10B, RUMY4, SEC61A2, SOX8, SPRED3, TACR2, TRIM73

Column: IJG2020-1097602.nxml--Gene
Genes (17): ARHGAP33, CCDC180, CPLX1, FA2H, FGF17, GPC2, KRTAP5-1, MXD3, PLEK2, RUMY4, SCNN1D, SEC61A2, SOX8, SPRED3, TACR2, TRIM73, TRIM74
